Paper: PMC8409993
Gene lists read by software from the paper's tables and supplementary files (Rummagene). Names were converted to human gene symbols, whatever the organism studied; row order is not kept.

Column: jciinsight-6-146364-s040.xlsx-Table_9_GSEA_p53_pathway-GENE_SYMBOL
Caption: Supplemental table 9
Genes (64): ATM MDM4 ZMAT3 RRM2 TP53 CASP3 CCND1 GADD45A CDK4 APAF1 PPM1D CYCS IGFBP3 CD82 RPRM PIDD1 CCNE1 RCHY1 CDK2 SFN CCNB3 SESN1 CASP8 CHEK1 CHEK2 CCNB2 CDK1 BAX RRM2B THBS1 DDB2 ATR PTEN GORAB TSC2 GADD45G SERPINE1 SESN2 CCND3 PERP CCNG2 IGF1 CDKN2A EI24 CCNE2 GADD45B BID SHISA5 MDM2 CCND2 CASP9 CCNB1 SESN3 BBC3 SERPINB5 CDK6 CCNG1 SIAH1 PMAIP1 FAS CDKN1A ADGRB1 GTSE1 STEAP3
